Paper: PMC9470305
Source: Rummagene, which extracts columns of genes from supplementary tables. Genes are given as human symbols even where the study used another organism, and not in the table's order.

Column: ECAM2022-4520433.nxml--Gene_name
Caption: a quantification method. GAPDH was used for normalization. The oligonucleotides used are listed in **Table 1**  Oligonucleotides used for RT-qPCRIL-2IFN-γIL-4IL-5IL-13IL-31FilaggrinGAPDH
Genes (6): IL31, IL4, GAPDH, IL5, IL2, IL13
